Gene lists read by software from the paper's tables and supplementary files (Rummagene). Names were converted to human gene symbols, whatever the organism studied; row order is not kept.

Genes (417): HEXIM1, CXXC1, MSL1, BATF, TET2, NRF1, PAXIP1, ERF, H2AZ1, HNRNPU, BRD2, EP300, BRDT, SMARCA5, HCFC1, KDM6A, HEY1, RELA, DNMT3A, TBX21, SIX2, HNF1B, CEBPB, TFAP2A, ATF2, CRY1, CHD2, PAX7, RAG2, AICDA, GPS2, TAF3, NCOR1, KDM6B, KLF5, SPI1, FEZF2, MAZ, METTL3, KDM2B, NR1D1, POU3F2, HOXD13, WT1, BACH2, ESRRA, SOX3, SOX10, NIPBL, NFYA, VDR, POLR3D, BTAF1, POLR3A, NR6A1, OSR1, PRDM15, CHD4, SETDB1, DMC1, HDAC1, KANSL3, NEUROD2, UBTF, ZFP57, KDM4C, IKZF1, EBF1, RUNX1, STAT4, CLOCK, GTF3C1, ESR1, FOS, TFAP2C, NR1H3, PCGF6, STAT6, HOXD11, MED12, NFE2L2, SMARCA4, NEUROG2, SETD1A, DDX21, AEBP2, RAG1, ESR2, ZFAT, PHIP, ARID3A, GTF2B, LDB1, TCF3, JUNB, ELF4, RBPJ, KDM1A, TP53, FOXF1, STAT5A, DICER1, CHRM2, HES1, SMAD1, TDG, POLR2B, PBRM1, PPARA, SUZ12, DNMT3B, DPY30, MTA2, BMI1, PBX1, PCGF2, ZBTB2, MEN1, PAX5, H2AX, EBF2, ZNF143, SPNS1, KDM5A, DGCR8, SP1, SP7, TCF4, MEF2C, KAT8, MEIS1, NEUROD1, PHF19, SOX9, POU5F1, TAF9B, DLX3, EP400, KLF15, CBX7, POLR3GL, MYOG, ASCL1, ONECUT1, FOXA2, PRDM14, LHX6, RUNX3, PHF8, NPAS3, SUPT5H, NCAPD3, ATRX, TEAD2, STAG2, PBX3, SAP130, CHD1, RXRA, BCL6, MBD1, NFIB, TBX5, IRF8, HOXB4, JARID2, E2F1, TCF7, MYBL1, RUNX2, JUND, SMC3, KLF1, ARID4B, JUN, PHC1, CBX3, YY1, TBXT, NFIA, FOSL2, KDM4A, ELF1, IRF1, DPPA2, HAND2, FLI1, MYOD1, KAT5, BCL11B, NCOA2, TET1, PAX6, NCOR2, ONECUT2, MBD3, RNF2, POU2F1, MYB, KDM4B, TAF7L, GFI1B, TBX3, FOSB, ETV6, ZKSCAN1, POU3F1, NKX6-1, MORC3, TOP2B, GATA4, LMO2, ESRRB, EZH2, NR3C1, SRF, TEAD1, NR5A2, ZNF384, MYF5, HDAC3, TRIM28, HOXA9, ASH2L, DLX5, CAPG, MED1, CEBPD, ELL3, ATF3, HOXA13, ZACN, GATA2, YAP1, PKNOX1, MTF2, ZIC2, MXI1, SOX2, AR, HRAS, ZBTB16, ARID1A, GFI1, MAFB, OLIG2, HNF4G, TCF12, MSL2, SMAD3, ELF5, TOP2A, NR1H2, IRF4, SMC1A, SALL4, STAT5B, MCRS1, THRB, FOXP3, ZC3H11A, ETS1, JMJD6, PRDM13, RBPJL, HOXB5, RAD23B, ZBTB17, CBX2, WIZ, CLEC4F, CDK9, SIRT1, NELFB, TBP, NR1D2, HNF4A, INO80, MACROH2A1, RFX6, HDAC2, AIRE, KDM5C, OTX2, POLR2A, INSM1, NOTCH1, CBFB, SATB1, NELFE, E2F4, PROX1, CBX8, CDK7, KMT2C, PRDM9, SREBF1, SRC, NKX2-2, CEBPA, BHLHE40, MEF2D, SINHCAF, HMGA2, LHX2, PITX1, HIF1A, KAT2B, ERG, SMARCB1, KMT2B, TNFSF11, NCAPH2, SIX4, RAD21, SMARCC1, TFE3, TAF2, TGIF2, ISL1, ELOB, MYCN, REPIN1, OGT, CTCF, TEAD4, GTF2E2, MEF2A, ZMIZ1, FOXP1, NELFA, FOXA1, BRD9, CEBPE, MZF1, FGFR1, BMAL1, UTF1, EPOP, NKX3-1, NANOG, SF1, CREBBP, PTF1A, GATA1, TCF7L1, SIRT6, KMT2D, CREB1, FOXO1, NKX2-1, WDR5, NUP153, ZMYND8, KLF3, MAF, PPARG, STAG1, GABPA, CHD8, TMPRSS4, MAFK, NKX2-5, BRD4, E2F3, NR4A1, STAT3, BHLHA15, CRTC2, USF2, RXRG, KLF4, LHX3, TAL1, TFAP4, FOXL2, MAPK8, CDK8, SMAD4, ATOH1, TRIM33, SHOX2, RCOR1, XBP1, EGR2, RORC, SS18, RBFOX2, GATA6, RYBP, CDX2, MYC, RFX3, TERF2, KDM2A, IRF3, USP16, PRDM1, STAT1, TAF12, MBD2, MLLT3, TGIF1, MAX, MECP2, MAFG, SIN3A, RBBP5, H3C14, RORA, KMT2A, CTNNB1, HOXC9, PRDM16, STAT2, NFIL3, RARA
Column: 41598_2025_86103_MOESM4_ESM.xlsx-TRAMcs_Vs_WTcs_HypoDMRs-dbname; 41598_2025_86103_MOESM4_ESM.xlsx-TRAMcs_Vs_WTcs_HyperDMRs-dbname

Paper: PMC11735619
